Gene lists read by software from the paper's tables and supplementary files (Rummagene). Names were converted to human gene symbols, whatever the organism studied; row order is not kept.

Genes (6): CYP2B6 CYP1A2 CYP2C19 CYP2C8 CYP2D6 CYP2C9
Column: main.nxml-Table_A-CYP_enzyme

Paper: PMC11325276
